Paper: PMC9174258
Gene lists read by software from the paper's tables and supplementary files (Rummagene). Names were converted to human gene symbols, whatever the organism studied; row order is not kept.

Column: 42003_2022_Article_3528.nxml--Protein-coding_gene
Caption: ncRNAs (genomic regions) overlapped with either ENCODE HMM predicted enhancer or active histone mark H**3**  Prioritized list of candidate ncRNAs and their linked protein-coding genes through a Hi-C interactionMAMLD1MSNHIST2H2BFFCGR1ACATG00000015899.1SWT1IVNS1ABPTBC1D31ATP6V1C1BAALCPRPS2CATG00000113128.1CENPLDARS2OTUD5CATG00000111204.1KCND1TNFSF4PIGCC1orf105SUCOFASLGBANPDERL1ZHX2MPP6REPS2PTDSS1SDC2CPQPDE4DIPEXOC2ZP4PRKG2UCHL5IRF2BP2
Genes (32): ATP6V1C1 BAALC BANP C1orf105 CENPL CPQ DARS2 DERL1 EXOC2 FASLG FCGR1A H2BC18 IRF2BP2 IVNS1ABP KCND1 MAMLD1 MSN OTUD5 PDE4DIP PIGC PRKG2 PRPS2 PTDSS1 REPS2 SDC2 SUCO SWT1 TBC1D31 TNFSF4 UCHL5 ZHX2 ZP4
